Paper: PMC4633572
Source: Rummagene, which extracts columns of genes from supplementary tables. Genes are given as human symbols even where the study used another organism, and not in the table's order.

Column: JIR2015-817038.nxml--Cytokine; JIR2015-817038.nxml--Relative_secretion
Caption: CD63CD15CD66bCD11bCD13CD14CD18CD45
Genes (8): CCL2, CCL3, CCL4, CCL5, CXCL8, IL1A, IL6, TNF

Column: JIR2015-817038.nxml--Relative_degranulation
Caption: CD63CD15CD66bCD11bCD13CD14CD18CD45
Genes (7): ANPEP, CD14, CD63, CEACAM8, FUT4, ITGB2, PTPRC
